Paper: PMC9788339
Gene lists read by software from the paper's tables and supplementary files (Rummagene). Names were converted to human gene symbols, whatever the organism studied; row order is not kept.

Column: microorganisms-10-02440.pdf-0-Gene_Name
Genes (7): DYTN, FSIP1, MKX, NIM1K, PPFIA4, SNCA, TSHR

Column: microorganisms-10-02440.pdf-1-Gene_Name
Genes (13): ADAMTS6, ADORA1, ALAD, AR, ATAD2, BCAR1, ELF2, KLF8, MCHR2, PRDM4, SLC22A23, TXNRD3, ZNF395
